Gene lists read by software from the paper's tables and supplementary files (Rummagene). Names were converted to human gene symbols, whatever the organism studied; row order is not kept.

Genes (1326): OR9Q1, SCTR, HYAL4, NACC2, ATP13A4, RPL34, SNRPB2, GATA6, ABCA7, NUP85, ASB2, HSPA5, SNCA, OR7G2, APP, SHMT2, CNDP2, TADA2B, VLDLR, SEMA4D, SLC25A6, MPC1, AURKA, NCBP3, FGB, CCT2, GGT6, TGFBR1, SLC25A1, RBPMS, DIO3, AJUBA, RPL22, ID1, THNSL2, CLASP2, INO80B, EGFR, ITGAL, BMI1, HSD17B6, SACM1L, SLC6A3, ANO9, TADA3, RAPGEF3, PLK2, PHACTR3, JPH2, LIG4, CNIH2, CD99, SAR1B, DNA2, EXPH5, TRMT112, ZFHX3, MAPK8IP2, RAB3A, HSCB, MAGT1, COL10A1, TNC, PSTPIP1, FGFR2, VPS41, KCNC2, PKD1L1, MTRFR, FGF6, MYO10, RAF1, CITED1, ERBB4, DCPS, PLCG1, MAP3K5, CHMP2A, WT1, THBS4, WNT9B, PSMD11, ARHGEF2, UBE2J1, MYSM1, PRKAR1A, H2AC15, DNAJC28, EP300, WNT8A, CLIC4, RASGRP1, USP20, IL27RA, RUVBL2, GDF7, SYT5, GRK1, CYCS, KCNK5, MYBL2, SALL4, H2AB1, FPR1, SLC45A1, PIK3CA, PKP2, CSRP3, SLC22A11, MTNR1B, PLCL2, SPINK8, SFN, LAMB1, FOXO3, DNAJC24, CHAF1B, FARP1, EVL, GLDC, CD74, JMJD1C, MAD1L1, NIPSNAP2, CDC42SE2, LRFN5, PPARGC1A, TBXT, CHMP7, CCM2L, ADAR, NSD2, RERE, LIPC, LMNTD2, CNN2, PAF1, KLC4, POMC, IL15RA, ACTG2, NOTCH1, PRKCD, SLC9A3, FGA, SRSF2, VIPR1, CITED4, GRM6, NRP1, C4B, RNASE10, PIM1, MRS2, ATP7B, GAD1, MYO1A, GSK3B, LILRB1, NCF2, VAMP3, CDC27, TNF, GSC, PIK3R3, RPS6, NGF, SOCS4, RSAD2, GLI2, PGLYRP1, NEBL, C1QC, ADRB1, BRS3, RBL2, XYLT1, BHMT, CDK2, HACD3, ATP2B2, MKNK1, PSMB2, ACR, ITIH3, PCBD2, OMD, PLXND1, RET, NAMPT, KCNK13, DAB2IP, ACER1, CD19, PHB2, PPM1L, FYB1, PTCD3, ATG7, PIK3CG, BTRC, UBA52, LYN, TUBG2, H4C5, RPP40, HNF4A, UCP2, LOC102724197, AGBL2, SBDS, NR1H4, VPS4A, TNMD, PRKD2, CCL26, DAG1, CX3CL1, SUV39H1, MRPL11, ABCA1, HDAC8, GLMN, TNNI3, FASTKD5, LRP4, PSMB8, SOCS1, ADA, EBI3, SLC46A1, GABRP, KCNIP1, COL6A1, KIF3A, CLDN7, B3GALT6, MIP, EFNB3, NR5A2, C2CD4B, SSTR5, NCAM1, VASN, H3C6, OPLAH, PFN1, RAB20, TSPAN14, CTPS1, RNF6, CHRND, SRPK3, CNR1, CCSAP, EPHB1, ELOVL2, SMURF1, CD34, KCNK2, KCNJ9, ATP2B1, SPTBN2, TNFSF18, PRORP, IRS2, CYP2J2, SMG1, IL1A, ING5, P2RX1, RDH12, NOX1, GGTLC3, POLR2L, KLRF2, TBC1D10C, VPS13C, CCL19, CEBPA, CHST6, PIGY, RAP2B, APOBEC3C, APCS, MED21, NME3, PIK3R6, SOX6, PRKCG, SLC38A8, STAU1, ADCYAP1, PECAM1, INO80D, PLCB2, ENO3, MTOR, TCIRG1, CSF3R, GHITM, ATP6V1G1, NEUROG1, SRCIN1, PCYOX1, SERP1, WFDC2, RPL36AL, RARG, GJB3, PSMD4, BMPER, SRSF6, PRKAB2, COL4A6, BPIFA1, SMARCC2, H4C4, OXT, SLC17A6, C5, SMAD5, RNF4, HNRNPA2B1, KLF4, MYH10, DYNLL2, RIPK1, ILF3, UNC13B, SLAIN2, RGCC, DNAJC27, KAZALD1, VTN, MPV17, SMO, CLN3, RAB8B, MBL2, TP73, FER, RAB19, NF1, UCN, GNGT1, CAV1, FGF2, KIR2DL3, GZF1, H1-0, ULK3, POPDC1, IRF7, ROCK2, RYR3, PRKRA, PNPT1, ANKRD13D, VEGFA, RACK1, EZH2, FGFR1, COX6B2, CDH18, MIB1, KIF13A, INHBA, TRAM2, TRAF6, TSPAN6, RPS21, MED30, GK, MAS1, PTK2, PIK3R1, HSD11B1, CYB561A3, TBX20, PKD1, PILRA, PI4K2A, COL1A1, FBXO31, ARID1A, ACSL5, NKX2-5, HTR1B, FGF17, HAUS2, DIABLO, REG3G, PRKACA, NDUFS3, SHOX2, ZDHHC9, PID1, DOC2B, HJV, PKMYT1, HSPH1, COMMD1, OPN5, HSPD1, HSF2, SLC4A5, COPS3, SETD1A, PIK3R5, SLC35C1, KCNK3, NR2F2, NPC1, DEFB134, SOX11, TGFB1, PNP, RAP1GDS1, CCL13, AKT1, RPS18, TLR6, EIF4E, HECTD2, CALCA, RPL3L, NEUROD1, USP37, RCHY1, PSMC3IP, NLRP12, EOMES, IFNA16, PBX1, CTSH, DHFR, KCNIP3, ITGA2, GATA1, MYO7A, CTU1, APLF, APOLD1, DLG4, ATP5MC3, CASP8, TRPV4, UBE2L3, OPN1LW, DPY19L2, MRTFA, PDX1, P4HB, TREML2, PPP3R1, TXNDC11, ARL6IP5, PRDX3, RASAL2, STAT5B, SPRED1, AKT2, BYSL, PAPPA, CALM3, CACNG7, CSNK1E, CD177, DLD, SMPD2, GRIK2, KCTD12, SYT1, ACSBG2, SLC8A2, FUNDC2, STAM, ANAPC2, KCNQ2, OGT, ABCC8, PYCARD, CLC, PREX1, PA2G4, POLQ, CHGA, WASF2, NPHP1, NMNAT2, DDIT4, ADRB3, LAMC3, AMOTL1, NMUR2, BIRC6, GC, H3C12, JUND, RIGI, PGD, FGF9, EXOSC6, CIRBP, NTNG2, AQP1, CAMSAP1, ARHGAP44, DNMT1, TMED4, SLC2A4, SELENOS, UQCR10, DHCR24, ID2, HYAL2, CATSPERG, CD24, CDK5R1, HOXA9, TESC, SERPINB3, IVL, LZTS2, TRIP12, ALOX5, PUS7L, RACGAP1, KIF11, FOXM1, NINJ1, EXO1, RPL11, OR6C6, TNNI1, COL3A1, UBQLN4, ZC3H3, HNRNPF, PRSS12, AREG, CYP3A5, DNER, HOXD10, WEE1, SORT1, SEC62, TAF6L, ARHGEF6, ADM, PDE1B, EIF4EBP2, CACNA2D1, TMED2, MFNG, SYP, COX15, SNX2, AMDHD2, SERPINA3, IDE, VAC14, LDB2, TOP2B, FGF10, PSMD10, GHRH, NFATC4, CYB5R2, RPRM, TTC21B, GBA1, GTF2F1, MED29, NCOA2, MAOA, TUBG1, CH25H, L1CAM, SLC39A5, PRMT5, STARD9, OLR1, MLN, GCK, FZD1, BMP15, PRLR, RGN, KLC3, PEX13, KIAA0319, TTK, CSF1, CLEC6A, PLCL1, ISL2, DLC1, RRAGD, ABHD2, BHLHE40, TRIM8, FOS, C4A, SKP2, AQP3, STRN3, DNAJB6, TH, ATP8A1, FYN, EHD1, KRT32, CD46, SOS1, XPO1, MAPK8, RHOA, PSMD9, SRSF4, KCNG2, RPS14, PPARA, MED27, HLTF, TMEM165, MGAT4C, ENPP2, FGD6, NFAM1, THRAP3, DRAM2, ITGB6, PSMA6, HNRNPK, ADI1, CDH5, OR1C1, H4C2, S100A8, ZNF189, ADPRHL1, TPR, CD36, CENPV, SNRPD2, ANAPC10, CCL18, MGAT2, LATS2, OSM, GALNT11, PLP1, FBP1, KLF2, CCR7, PSEN1, DRD2, STX4, PPP1R9B, AFTPH, CTR9, RNH1, DLST, GYS2, CPB2, HAND1, CXCL11, WNT4, GRIN3B, CLIP1, SDC3, RIPK3, KIF15, ITGA4, CACNA1I, SUZ12, OPN1MW, CSRNP2, FKBP1B, CHRNA7, TRIP4, KRAS, AP1M2, CHAF1A, CLASP1, IGFBP2, NDST4, DTD1, NFKBIA, OBSL1, RHBDD2, DHX9, PTPN1, PLCB3, MSN, RASGEF1A, PSMD6, CREB3L4, PRDM9, ITGA5, MYRIP, TMF1, MCHR1, LGR4, PLAU, CEBPB, KCNC3, FGD4, INHA, CDK1, TPI1, PAFAH1B3, KRTAP4-12, TNFSF4, ATP6AP2, AP2A2, ATP6V0D1, HLA-DQA1, INPP5K, RXRA, NDUFS5, DCPH1, PIK3C2B, SYNE1, BLOC1S3, ANAPC11, NFIB, KDELR1, ATAD1, GORASP1, SYTL2, PIK3R4, FMR1, SRSF9, TUBB1, SPCS2, FMO1, SCOC, MDH1, ST3GAL1, TBR1, ATP5MG, ARPC5L, NKX3-2, IKBKB, HSPA8, ISG20, LYPLA1, COBL, KRT33B, TAF1, TLR5, GSN, IL3, PDGFD, CACNA1C, SKA1, BCDIN3D, TRIM32, HSPB8, CPLX3, PDGFRA, SMAD9, ANOS1, CPLANE1, PMPCB, ZBTB1, IRAK2, CELSR1, SLC8A1, ORC2, CDKN1A, APAF1, RAB5A, RORA, SLC1A3, CTH, CDK6, PRMT2, RDX, ZG16, GPLD1, MAF, CYP2D6, OR6K6, C1QTNF3, PDE6G, MAPK8IP3, CCDC85B, BCHE, BRSK1, RXFP3, PPP2R1A, CRBN, NDC80, PNPLA6, KCNJ2, UBE2V2, TGM3, MT1E, MT-ND2, MDC1, WIF1, SERPINA5, CASQ1, CDH10, ZNF547, CNGA2, MCRS1, ECM2, HIF1A, MPO, HLA-DRB1, PRDM1, ILK, U2AF1, ADD2, POLE4, ZNF451, DYNC1LI1, NEU3, B3GALNT2, HCN2, AGAP2, PLB1, CCNB1, RRAS, OR2T3, CTNNA2, LRTOMT, SEMA3E, DSG2, WNT3, ZNF219, DEFB127, RFX6, ZFYVE26, SLC7A5, GRXCR1, CCL3L1, ECPAS, CLTRN, CDC50A, YWHAB, KSR1, CD28, BAK1, STXBP1, MIF, NFIL3, EFNA5, PCDH18, BCL2, ZC3H8, NUP107, PALB2, SLC11A1, AKAP1, SEMA4F, CEP63, SPINK6, ARSG, KCNV2, PRELP, NFE2L2, CSGALNACT2, EXT1, RGR, CHD1, HMGCS2, WNT5A, FGF7, SPARC, SREBF1, SLIT3, SOX4, LGALS1, NRIP1, SLC6A20, STAT1, ARL2, MMP19, FGFR4, PDPK1, HDAC4, HSP90AA1, BCAT1, AZU1, DEFA1B, MEF2C, TMEM201, FOXO1, GTF2A2, TICAM2, CRH, CTTN, P2RY4, ERCC1, NDUFB9, SLC10A1, PMAIP1, LAX1, AKAP5, GABRB2, PSMA8, SIPA1L1, ATP5F1A, NPR2, OTULIN, BIRC5, SOD3, IFNG, GH2, PSME3, SLC16A12, RPS25, EIF2AK2, FGFR3, GNA13, BMP4, TMSB4Y, BNIP3, MKS1, GJA9, PPP2R3A, GBF1, SPINK2, NDUFB7, PSMA2, CSTA, TMEM204, SLC7A6OS, BMP6, GDF11, PKM, SPTBN1, RNF144A, FOXJ1, NRL, IFNLR1, TRIP13, KLHL42, MYOD1, SURF1, RGS21, BLOC1S6, PSMC1, ALOX12B, CCT7, HSD3B1, DUOX1, PTK2B, ELK1, WNT6, CYTL1, GATA4, ATP6V0E1, AHR, PRDX5, BEND2, HAP1, HMOX1, TMUB1, VPS18, PMVK, HRH3, UBE4B, CBX4, RAN, PHB1, TNFRSF6B, SOX9, IGBP1, GRM2, RNF207, SYF2, COLQ, ROR1, ZNG1B, MGLL, YKT6, UBASH3B, POLK, SHFL, CACNG2, C1QTNF1, TRPV1, SMARCAD1, SAP130, ABCG5, RPL14, OR7C1, DLG2, CDK5, BCL10, DYNLT3, DLL4, CHRDL1, NRG1, INHBB, CFH, SLC4A2, BMPR2, PPP1R9A, RPL27A, DHODH, ATP1A1, SLC17A3, SERPINE2, MAP2K5, EGR3, FNBP1L, BDH1, TOPBP1, DRD3, ADAMTSL1, IL1B, HSPA2, ACTG1, RAE1, SMAD4, LMCD1, IFITM5, RPS6KA4, SLC25A4, KHK, ARHGEF11, ATP6V0C, NOX4, NCOR1, APOA1, SLC22A13, TXN, UBE2Q1, ACTR3, CDC45, PDP2, ALKBH8, POLR2G, ERF, FOLR2, PLK1, PLCD1, SKOR2, G3BP1, ACP2, ACADM, FBF1, ZBTB18, CNTNAP1, SPATA24, REXO4, FBXL5, STX11, ALX1, MAPK3, IL1RN, PBRM1, PDE4B, GLI3, MOGAT1, GPER1, FERMT1, ACTA2, ST3GAL4, FH, EPPIN, NEK6, IFNA6, PLXNA4, PDCD10, FRMD4A, GRK3, STX7, YBX3, SLC23A2, VCAM1, NUP133, RPL41, S100A6, GAS6, EMC6, SPOCK1, POLR2F, HTRA4, H4C1, PGAP1, CEP70, AKR1C4, PLCD3, NDUFB11, GNAT1, MRPL43, ABCD1, GAB2, PTPRO, TIRAP, TSPY8, IFRD1, LIN28A, ADAM8, RELT, SLC16A3, WRN, NEUROD2, EXOSC8, STRA8, RMC1, F2RL1, ZP3, HMGA2, NCKIPSD, H2BC5, LCK, SYTL5, SLC25A22, TRIM54, UHRF1, UNC13A, GABRA1, PHKG2, MOS, ACVR1B, TYRP1, DHPS, BCL2L1, VWF, CA8, SLC17A5, CEACAM1, SLC6A4, TGFB3, SFRP1, GLB1L2, FSHR, RPS8, XCL2, ALDH3B1, NDUFC2, STXBP5L, ACTR2, BST2, CARNMT1, UGT1A6, BCKDK, ACACB, YTHDC2, PPP1R15A, TSC2, FN1, HDAC9, ERCC8, ZBTB16, GRB7, SLC24A3, C1RL, ZMPSTE24, ABI1, GSK3A, RAP1A, STX5, FLNC, KCNC1, GTF2A1L, TFAP2C, MX1, IFNL2, CACNA2D4, SLC25A45, ABI2, SNAI2, GOLPH3, APBA1, ST8SIA1, FGF4, DUSP16, CDK5RAP3, PLA2G2A, HRC, STAR, WNT7A, MPI, ZNF358, SP100, CERT1, TAC1, DERL2, MAPRE1, CASP1, RANBP3, PDE6B, TMC1, CHRNA3, DRD1, SPTB, KDF1, ESR2, HFE, RBM14, ACSL1, TNFSF9, BMP5, ATG5, PTGIS, UBE2J2, AGTR2, RBPJL, TMC8, CDX2, PSMD1, ATP2C1, MACF1, DPM3, OSTN, OR10T2, DIMT1, KCNQ1, KLHL38, MAPKAPK3, SEC16A, CACNG4, IRF1, TESPA1, H4C13, NTRK2, NF2, PKD2, NRXN3, BRCA1, SMG9, TSPYL2, NEU1, SARM1, KCNK4, KCNB2, MT3, SPEF2, CDKN2A, ADSL, GOT2, SUSD4, ANGPTL6, FMN1, SRSF11, VGF, IPO8, VDAC3, ZC3H12D, TSG101, HEXB, PLA2G12A, PRAMEF8, ZDHHC5, ADGRD1, H1-6, RIMS1, CASR, LMOD1, NEK2, ERLIN1, KCNK15, PTH, OR51E1, LAMC1, SUMO1, PSMA1, MMP2, ELOB, PHF19, EPB41L5, REP15, CCNE2, ICAM1, NDUFV1, LAYN, CALM2, SLC20A2, KIF5A, BRCA2, MADD, TLR9, MED24, LUM, IL2RG, HTR2A, HNF4G, LDB3, CXCL10, PDE7A, FGD2, FZD5, RAB18, PSMD3, AMACR, DAB1, NTAN1, MALT1, TSC1, FLOT1, ADGRL3, LACRT, SCN1A, CA7, PIP4K2B, GPR68, PANK2, CBL, ARV1, ATP6V0B, IFT140, OGDHL, TOM1L2, IRAK1, MTDH, KLRK1, IRF4, AZIN1, PCM1, FOXN3, ARHGDIA, PIK3C3, DOCK2, KCNK6, WASL
Column: pone.0200003.s006.txt--Unnamed_107

Genes (1317): PGRMC2, INTS11, HMGB1, KCNE5, JAK3, FABP2, ELP3, PSENEN, KIF21A, P2RX1, SARNP, TP63, FTCD, KIF23, PRKAA2, RBSN, RIN3, BLZF1, GGH, MYC, FGA, DDIT3, MMP3, ACKR3, SCMH1, ACLY, XBP1, GSTP1, SRSF10, EXOSC10, FOXA2, OR5J2, RPL7, SNAP25, LIMS1, NPC1, STK3, SPO11, NPY, DDX17, PSMD10, NR4A2, ADAM10, UBE2N, RPLP0, PPP2R5E, POLE3, EIF4H, ALDH1B1, SPON2, TBP, STAP1, SART3, S100A12, CDK6, RGS14, PSMG2, RECQL4, NISCH, FCER1G, RXRA, SYT10, PLCXD2, CHRNE, IFIH1, PTCH1, MAFK, LIPC, MMP13, LASP1, SEMA5A, MAPKAPK3, GRIA1, RIMS1, PCSK6, ZBTB16, CCND1, MOG, RFC4, BAX, FGF2, NPY5R, ELAVL2, UGT1A6, CCL5, ARHGAP18, SDK1, SFRP4, ATP6V0E2, WDR62, ITGA3, RSL24D1, COP1, KLRC1, ALDOB, GAL3ST1, GNA15, CASP10, SPHK1, RPP25, TMEM79, RPL24, SATB1, BBS4, CYTH4, BACE2, CSNK1E, SLC25A21, CDH13, NOTCH1, CHST11, SFRP1, SLC4A5, STXBP5L, KCNJ8, ISX, SPPL3, SLC25A10, GRIN1, GFRAL, KLK7, XPO1, HIF1A, KDSR, CCN1, NRXN2, PTPN3, ACACB, SNRPN, XPA, INTS7, POLR2A, FGF6, REST, SYT12, PLK1, BCL2L11, BECN1, DNM3, MITD1, PCSK1N, IDUA, APOA2, KANSL1, LUZP1, DHCR7, TAL2, RPL23, IL4R, CD5L, MTOR, TMPRSS6, SCN1B, PROZ, NGFR, CENPQ, MYO19, PTCD3, NEURL3, NECAB2, ATP6V0A4, UQCRFS1, SH3RF1, ROCK1, HSPG2, ATP6V0A1, CHID1, CSK, SRSF3, PAK5, CSRP1, SPINK8, MAP3K3, CD70, RAD21L1, F2R, HDAC2, PON1, COQ6, CMKLR1, GALNS, NSL1, CREM, MVP, KIF27, ZNF830, VTA1, ABCB4, WRAP53, SDC4, IL3, WIPF1, FLT1, TSC1, CCL26, RXFP3, MAP2, PDE6H, CAMK4, SIX3, SAA1, PIK3R3, GHRH, NDE1, PSMC4, EFNA1, CASQ1, GJC1, ZMYND15, RNF146, SLC30A7, DLG1, ANAPC2, TNKS2, UTS2R, CAT, HOMER2, CYP1B1, NGDN, MDM2, IFT172, UGP2, EXOSC4, MTR, IGHMBP2, IL13, KLHDC7B, ELANE, VGF, CAMKK2, IFT122, PLXNA1, SNX4, ACVRL1, WDR5, PFN2, EPHB3, NXF3, OR5D13, VSIG1, STC1, PTCD2, TTYH1, ACAA2, H2AC20, YEATS2, ARHGEF5, HLA-DQB1, MRPL33, ROR2, GPER1, MBTPS1, KCTD13, NDUFS4, ACTL6A, FCGR1A, PTK2B, FOXA1, TDRD1, TMPRSS2, LEF1, KLHDC3, TNFRSF10A, MMP7, CD34, EDNRA, CCNB2, SYNPO2, HLA-C, LCK, TNFSF4, GJA3, SELENOS, IL1B, NR1D2, KRTAP9-9, ACSS2, CASTOR1, GRIK3, RPL14, CDC6, ARNT, ADRA2C, RNF24, CBX2, SNAPIN, RPS7, CTBP1, OAS2, RC3H1, CNTN1, PDE2A, SLITRK3, RNASEK, TXNRD3, MAP4K2, CXADR, GLMP, ARHGEF17, SMPD1, DPM3, GCK, UQCRC1, HTRA2, TERF2IP, ZBTB17, ESRRA, BAD, KRTAP10-3, FKBP8, STAT1, CDC45, CHMP6, FANCI, S100A7, NBN, BLM, INPPL1, SATB2, KCNN4, ATP6V1A, PAXIP1, BAIAP2L1, ARSB, SPRED1, KRT1, MT-ND3, NDUFC2, AP3D1, SLITRK5, SLC6A9, PLBD1, UST, STAT5B, CCR10, FOXO1, MAML3, RING1, TBC1D14, ITPKA, CALB1, FAM86B1, SYVN1, MAK, RICTOR, MDH1, RARRES2, DOLPP1, EDC4, GOSR2, COX7B, PTGER4, PKHD1, PIGG, NTRK1, IFNAR1, RPRD1A, BMP2K, TSPO, H2BW2, ETNK2, TWIST1, MBOAT1, PSMB6, SQSTM1, MAGI2, MMP14, UQCRC2, CAMK2A, CEACAM1, KIF4B, GZMH, PEMT, MYO9A, RIPK1, AKT2, TNIP2, TCP1, BABAM1, LRP8, ABCD2, LARGE1, PCNA, SMURF2, CTCFL, ATP6V1E2, ZFP42, MDM4, NAA38, SCN5A, PGAP2, PRKCD, ADCY6, PACS1, FIGN, EGF, SLPI, COQ7, DCUN1D3, GALNTL6, NR5A1, NUGGC, DCLK1, HADHB, FGF18, MAN2B2, FBXW11, USP5, RAG1, MRPL2, CXCL12, USP17L2, SPTA1, ENO3, ENC1, HSPA1A, SLC27A5, LEMD2, TLR6, PLEKHF1, MEN1, PLCE1, DIRAS2, PIAS2, IL33, OR6N1, TGFB3, ATP6V0E1, DEFB129, WEE1, NPTN, TNFAIP3, FOXO3, ELOVL6, RUVBL1, TARDBP, DUT, RASAL1, PRKCZ, XPO4, HEXA, PLA2G6, SNAI1, IL15, FLNA, DRAXIN, SMAD3, NECTIN2, TMEM165, HTR3D, SHH, GABPA, PGF, CCAR2, NAIF1, CDC27, RMDN3, PGM3, BCAN, NHERF1, PDGFB, TLR4, GATA2, ARSF, IRAK3, SLC22A15, MYL12A, MAD2L1, CPEB4, RBX1, TRIM32, KDM2B, SENP5, EPN2, NRG1, VIL1, RASA3, OTUD5, ATP5MG, C2CD5, STX1A, CNGB1, ATF4, HS3ST4, SUMO1, TTBK2, APOA5, PLPPR5, TRPM4, TUBGCP2, PSMD14, SGTA, WDR3, MIF, FXYD3, TREM1, DAZ1, GABRA2, MFN1, RFX3, ANKLE2, RPL10A, POLR3H, KLF13, UNC93B1, BCL9L, PTK2, MAP1LC3B, IHH, PSMD2, CCR7, H4C6, SIRT4, PSMA3, TTC7B, AFTPH, TXNDC5, CP, SLC36A2, SLC2A1, PLK2, HNRNPA1, FZD5, PLA2G4A, CRTAP, A4GNT, MYO1F, H4C8, IRS2, CCDC13, LILRB1, ZIK1, SMUG1, MTMR1, UCHL1, PCYT1A, ECT2, BORA, YBX3, ACTN2, SLC35B1, KLHL9, SORCS3, HLA-DRB5, POU3F4, CHRNA6, TSHB, MAG, ARHGEF38, TACR1, ROMO1, GHR, CLASP2, MAP3K8, FCGR3B, TXK, SCN8A, SOD2, MRM1, TEX14, AR, CYP26B1, SMPD3, ETFB, THBS4, FLRT1, DUSP15, FAM3D, PDE4B, DRD5, PI3, POLG2, RASSF2, ITPR2, VEGFA, EDAR, GNA12, CACNB4, PAWR, SP3, SERPINE2, PTGER3, RBP4, FARP2, SHANK3, ADAM2, MUC7, RAPGEF3, CA7, PAX8, WAPL, PRLR, DHX58, RIDA, ADPRHL1, CKM, DISC1, SPRTN, ELOVL3, SDC1, IRF7, RHNO1, GC, AHR, HOMER1, EPB41L5, PSMA6, OPRL1, ENPP1, WIPF3, SMOX, AGXT2, SLC25A26, STOML2, PKLR, SLC7A11, DDX28, SENP2, ATRAID, NCAM1, SLC17A5, ITGB3, SPAG16, TSEN2, C5AR1, LATS2, SLC9A1, PMPCA, JAG2, CCR1, HEPH, TTL, PLS1, SMARCB1, VANGL2, HSD17B12, CDC26, PROX2, RPL27, IFIT1, CD180, CACNA1H, RAB36, PIK3R2, MTDH, ATP13A2, PCOLCE, SEC16B, HTR1B, KLHL24, FGF7, UGT3A1, BANK1, REPS1, COL13A1, MYCN, CLCN2, RDH8, BARHL2, MME, GTF2I, KNCN, TENM2, ADCYAP1, TNFRSF1B, SEMA4C, SLC5A12, OTC, ABCB10, ABCC11, APOE, HDAC6, SEMA4D, NOMO3, IRF2, MLH1, NFATC2, DNM1, RAB3A, ARAP1, TALDO1, GDF1, GHSR, PAX2, DTD2, RPS23, RASSF5, ATP2B1, BMP4, GNG13, ATAD1, PPARA, NPEPPS, LLGL2, TPGS1, SESTD1, PENK, EN2, ERCC6, ARTN, CDIP1, AVP, ATG4B, TMEM120A, DCP1A, RRM1, UMOD, CCL21, ARL2, SRGAP2, PAX3, FGF16, NUP43, DMP1, HIPK2, HGS, XDH, OGG1, IL17RB, TIPARP, OSTN, DERL1, SLC32A1, RPS26, CCL2, CA2, PRM1, WDR19, GALNT3, OR51B2, NOCT, FSHB, PPP1R3D, PPM1A, NACA, REEP4, FZD3, ARRB2, PIGU, GNA14, PTEN, SEMA4F, ARL1, GUSB, ISL2, HIBADH, ID2, EFTUD2, ATP6V0D1, TRIM28, AAK1, RHOA, CWH43, KIF26A, FZD1, PYGM, PAX6, CDC20, SYCE1, MTA3, EZR, SPTBN2, LIPH, ACSL1, CLVS2, TAF2, TOP1, LOC102724197, EXPH5, PTPRC, H2BC3, RB1, IFNB1, SOS2, HS6ST1, YWHAH, PLCG2, PPP2R1A, CSNK1D, CTDSP1, RPS9, CCT8L2, STAR, ISL1, POLR3D, SBDS, CD80, CFB, ABCG2, SLC34A1, RACGAP1, ACVR2A, NCAPH, PCMT1, BCL10, EZH2, BMF, AKR1C4, HTR3A, EDNRB, NME9, PSEN1, SOX9, COL1A2, FEZ1, FEN1, TNFSF14, GPRC5B, COX17, PRKG2, RAP1B, ULK3, HLA-A, LAMC1, GPAT4, POC1B, MAPK3, CYP24A1, SLC17A3, GNAI3, WDR75, FBXO8, P2RY6, TGFBR2, CNOT7, HLA-DPA1, PCYT1B, KCNH1, JSRP1, SNRPA, IL10, ALOX12, CASP3, RELA, RNASE10, SUN2, NPC1L1, FLT4, ICE1, GML, BMP5, ADORA2B, ADAM21, ITIH4, HADH, ELMOD1, MON1A, NEB, SYT4, FGFR1, CXCL16, S100B, PDE4C, HSPD1, RAB20, SERPINE1, SLC6A13, COPG2, SLC7A14, GATA3, TULP1, PPP3CA, IKZF1, THPO, SCEL, ACACA, RAB10, MAPK9, ADAR, NCOA3, RIT2, KIF2B, GAS6, UBC, PYCARD, ARHGEF11, HOXD13, CHGB, H2AZ1, CLDN12, TLR9, RAPGEF2, APC, AIM2, PAK3, NAGA, UBE2C, UBB, CHRNB4, SURF1, FRMPD2, EVI5L, RIPK3, SEMA3F, PPP3CB, DDX3X, ASPN, EPB41L2, BCL2L1, AP1S1, ALK, POLR1B, PGD, SELL, NEK4, SLC6A3, ARPC4, CNR2, RELN, PBRM1, RIC8B, NRP2, SLC40A1, FGF10, APRT, AHI1, ACVR1B, MTNR1B, HPCA, RPH3A, CLDN22, RARG, GLRX, CCL25, SLC5A2, CBL, SCIN, CDKN2D, NR2E3, SCARA3, SLC6A17, RAX2, TEK, P2RX4, DAG1, TYK2, GRM2, COL6A1, HMOX1, ALOX12B, CCL19, ADAM32, SYNCRIP, OR2W3, SMO, PML, TRADD, RPIA, CLSTN1, H1-3, APC2, IRAK2, BTG1, ZG16, TNFRSF1A, TMC8, EP300, SUMF2, NRTN, CHMP4C, NUP214, NUP37, ACADS, GALNT15, ARL3, H2BC12, ITGA9, ZAP70, CD4, SLU7, TBC1D4, TNC, CD300A, ATP8A1, PSME4, RPS3, GPR18, PRKCA, DBNL, CHSY3, PTPRN, ITGA2, PDK3, MDH2, AXIN1, OR1A2, IL12B, SACM1L, MAD1L1, RAX, SOX17, CD74, PSMC2, ABL2, MOB4, VAV1, DAPK2, CDK2, IFNG, ADORA1, ZFP36, SNX5, OXTR, CDK1, UNC5CL, LRRC4C, CTSC, NFKBIE, MCM2, PYDC1, MSMO1, MSH2, CASP12, PRKRA, DNAH5, SLC9A4, SYNJ1, GCM1, EIF3D, PDE3B, RAC1, CEP55, IL23A, STAT3, JUND, EPCAM, NRXN3, COL10A1, FOXP3, DAB2IP, LILRB3, SLC12A5, FMR1, NDUFB8, TRIM39, SCNN1A, DACT2, TERF2, WDR83, TCFL5, ACVR1, IFNE, ATP1B3, MRPS7, MAP3K13, SFN, CALM1, PSMB9, CCNG1, OR52W1, MERTK, CBX1, MACROH2A2, LYVE1, APP, PLA2G4B, FADS1, CCL23, CLU, VTN, PLSCR3, SLC35B2, AJAP1, DAGLB, PLCB4, SYNGR4, ADRB2, CLSPN, ELAVL1, DRD3, IFNA21, NOS3, KLF4, PLA2G10, INHBC, MMP15, MAPK1, KASH5, PLOD1, RBPJ, ADIPOQ, SLC24A4, HMBS, TTLL5, MCEE, SLC23A2, SPN, MEGF10, ACVR1C, COX6B2, GOT2, DLAT, SYTL5, AKAP5, SIRT7, LMNA, KCND2, ATIC, MGST2, FYN, SNU13, SGK1, DNAH2, SACK1E, JUNB, UNC13B, VNN1, MYRIP, NRDC, CRYZ, RWDD3, SUSD4, CIB1, TBX5, CD1A, UQCRH, MAP2K2, MS4A2, CALM3, BIN1, LIN7C, TMEM184A, PSMD7, VAMP2, CD3D, TLE5, AP2B1, CTNNB1, CLDN16, HYAL2, PSMB5, FFAR3, H4C5, CHRNA2, CKLF, ANAPC11, DCUN1D2, SNRPD1, CALM2, NPR1, PSMD5, MAPK14, HLA-DRA, POFUT1, RAB22A, NOTCH4, SYP, AGTR1, CCNE2, GPD1L, OR10X1, WNT3A, GRIK4, PRELID3A, NR0B2, SEMA3D, AURKC, HAAO, MOCS2, MKKS, SOD1, AP1G2, KCNJ2, CASP6, HOXB9, INHA, CFD, AMDHD1, CDKN3, MBIP, RPP40, CAPZA1, TLN1, PSMD4, GGTA1, SOAT2, PIK3CB, KCNH5, ATM, PES1, KIR2DL1, LNPK, KDM2A, GPR101, SARAF, DNM2, LPL, CX3CR1, IL2RA, NOS1, RCC2, WNT7B, AIDA, RYR3, LAG3, FAAP100, MCTS1, ATG4D, MED1, TLE6, GABRB2, PATZ1, PLK3, CBLN4, SYTL1, NAGS, HENMT1, PRAMEF9, PDYN, USP22, APOM, SPTB, INS, UCN, DEAF1, DHFR, SOX4, TRPC6, CASP2, UBE2D3, ZNF750, HIC1, POU5F1, BAHD1, CFAP91, HOPX, CYP2F1, RPL3, MED17, IFT54, SDHA, PPP6R3, PSMA1, MSN, TRMT10A, HTR2A, USP46, PSMA2, AKR1B1, AURKB, COA8, SMARCC2, CCNT2, H4C14, PRKACA, ASPG, THBS1, ETV1, STK24, TMEM37, TMEM250, NUP54, FGF1, LRP5, KRAS, EVL, RAB11B, CCL8, MYH7, PDGFRB, CACNA1C, FGF12, WNT10B, CEBPB, CTTN, CLDN11, SULF1, TEX12, CFTR, ASCL1, TMEM38A, PINX1, GJA1, PIK3R5, PSEN2, LACRT, HEY2, SLC38A2, TRIP13, PIBF1, KRIT1, SYT1, TRAPPC9, PIK3CA, TMBIM1, RRM2B, CABYR, ACTC1, WNT2B, F2, RHOB, NDUFA10, NUMBL, KCNQ1, CHD3, RAB9A, ALOXE3, FAM89B, IKBKG, SETDB1, FGD2, TBC1D21, G6PD, IL12RB1, AURKA, PKN1, CDO1, SLAMF1, GTF2F1, GNA13, SCN1A, PDPK1, H4C11, BPY2B, SMAD4, DPYSL2, SNX33
Column: pone.0200003.s006.txt--Unnamed_108

Genes (1330): RELA, GABARAPL2, MBD1, ATP6V0E2, VAMP8, LTA, TUBGCP4, FNDC3A, SLC38A1, HLF, IL1B, IL22, DAPK3, STRC, CHRNB2, DBR1, SCIN, TGIF2, CTR9, NCOA1, CNST, HMGN3, CYP7A1, SRSF6, ASH1L, INS, GNS, RFC1, ATP2B1, MAP4K5, DDX39B, YWHAZ, MAT2B, OTOR, PAFAH1B1, IL17F, VPS13D, CDC25A, NIPBL, CLCF1, FOXC1, FGF5, CCL2, RBX1, ATP10D, NEUROD2, PTGES3, IRF6, RPS9, SHARPIN, LRRC10, PIP4K2A, TALDO1, VASN, WWTR1, SELP, SYNJ2, C4B, RASA1, SYT1, CD4, NFKBIA, FOXO6, SEMA5A, ARL4C, FGD1, NOXO1, ENDOG, UBE2C, ZFYVE27, MDH2, PSMA5, CNOT7, NUP107, SULF2, RPP14, ASRGL1, KCNH3, EFNB2, NUP35, H1-4, OR2L5, TUBB2B, CXCL1, PAX4, SLC6A12, GABBR2, PSMD13, HLA-DRB4, SPTBN1, BRCA1, POLR3E, F12, COL5A1, HDAC1, RPL7, ALOXE3, NID1, RPS15, DAB2IP, WDR62, SGIP1, PAM, SMG1, CALM1, EXOC6B, PLSCR4, PSMC3, TFAP2B, RPS2, MRPL17, FOXN4, SNRPD1, AVPR1A, GFRA2, POSTN, CCL5, DICER1, RET, OAS2, PSMD9, SRPRA, WNT3A, TNFRSF11A, SNX19, ADRA1D, WFDC10B, FNBP1L, KDR, IFT56, DACT3, GFRAL, PAF1, ABHD6, MAPK1, CDC6, HYOU1, SNAI2, KLHL40, CHMP4C, FDXACB1, GSTZ1, SDIM1, MAGEA2, MNDA, DBH, PSMB6, COA3, CDK5R1, IGF1, ACSBG2, SMURF2, NCBP2, ATP5MGL, BECN1, EIF2B3, NUDT5, COL2A1, SETMAR, NEK11, SERPINA2, HMOX1, ISL1, GAREM1, GAD2, SLC45A3, SLC5A7, ADCY6, CALM2, DSEL, XRCC4, IGFBP3, CHAF1B, NAA30, SLC38A2, NME1, TAF1B, NTRK1, DROSHA, SH2D1B, SERPINE1, DST, NLRP10, CRLF3, CERS4, EEF1G, RGN, CETP, TYMS, GJA1, ACADSB, CACNG4, TPR, AKT1S1, PRKACB, COQ7, TLR10, CYP17A1, GTF2F2, GNG11, PAXIP1, ITPK1, GLP2R, GDF5, WDR43, CSGALNACT1, SUV39H2, CACNA2D3, UBC, IFNA21, ANLN, MAP3K7, GSPT2, DVL2, GATAD2A, MRPL41, RPS10, APIP, CAMKK2, KCNF1, SEMA6B, ADAMTS10, TRERF1, RBP4, IQGAP2, CTHRC1, NUP37, PSMD14, AKR1B1, TIPE2, NCF1, PPARG, SNX3, PPP2CB, SNAPC1, IL3RA, COX6A2, OR6V1, TRIM5, VAPB, SUPT6H, IL4R, SEH1L, MYOZ1, PLCB3, HPR, RPLP2, USE1, C1QC, GCLC, ERCC6L2, P2RX7, CAD, SPPL2B, ZP3, GDNF, TWF1, FERMT3, MAPKAP1, GPR83, GP6, MMP14, AR, VMA12, KIAA1958, WNT5A, CRY2, ANO1, SLC44A1, ADORA1, HTR2B, CHID1, TRIP6, NCOA2, S100A13, RAB13, ARL2, RAMP2, YARS2, CLOCK, ADNP, GHRHR, SLC15A2, UBASH3B, KIF9, KLRK1, ADSS2, SH3RF1, SYP, KLHL10, LHX3, POLR2I, PTPRC, ZNF207, ZNF703, CDC25C, STX5, JCHAIN, BMP7, MRGPRE, COX7A1, FKBP1B, SMAD3, OR13A1, MGAM, WWOX, GNG12, GFAP, PIGT, WT1, CNTNAP2, AGT, ITGAL, LTBR, NTM, DIRAS2, DGKI, PCOLCE2, SGK1, PROM1, INCENP, FGF6, ZNF366, CSNK1A1L, FZD7, GABRA2, AGER, SLC30A1, FAM111A, SRC, ACTR2, CCL18, FHL3, BMAL1, FLNB, HYAL3, SLC9A6, ABHD12, ITGA3, PRKCG, GOT1, ANXA3, TGFB1, GCLM, AURKB, ABCA12, PSEN1, GAL, IL3, RIPK2, H3-3B, CD3E, PTTG2, FOXC2, RPS16, KARS1, PDE6D, KLK5, NFKB1, CALR, SRSF10, TFAP4, RASSF1, IRF1, GDF2, ATXN3, ADH6, PACS1, WFDC5, PCK1, RXRA, TESPA1, HNF1B, GSK3B, MT3, CCL3L1, TRMT11, IRAK3, ADAM12, GRIK2, RPL39, MBIP, USP2, LIMK2, NDUFA6, ADCY8, GPLD1, CXCL10, AKR1C3, BGLAP, JPH3, RRM2B, AURKC, PSMD3, TSPAN12, NSMCE2, KCTD8, C1QTNF3, FCN1, NXF2, PLEKHA1, BCL2L11, MSH2, PSMF1, ACVR2B, TGFBRAP1, MAP3K12, SERPINF2, TPT1, DGCR8, NPY1R, CFAP410, ADAM10, PSMD5, LGI3, CENPI, RIMS3, HFE, CYB5R3, CORO1A, RASA2, GDF3, CCL21, NOG, CHRNE, CHMP2A, PSME4, OR52E5, KCNJ4, POLR1B, CERS1, PPA1, SMPD1, TNFAIP3, BMP15, IL2, S1PR1, COL4A3, SLC38A9, BCL2, TYRO3, ATF7IP, CAMK2D, SLC18A1, WBP2NL, SIRT6, AOC3, FER, RPS18, SRSF4, FNBP1, AKAP6, LEP, EPHB2, HOXA9, SLC22A12, SKP1, ACAD8, HIF1A, ORAI3, USP42, SLC25A22, UBE2U, RPL36A, EXOSC10, LGALS9, NUP153, RPL17, ACHE, OCIAD2, ANXA5, XCL2, ATP6V1E1, PLEK, CCIN, WNT9B, LAMTOR3, TNN, SNX9, UGT1A4, IGLL1, SOCS6, CIT, DOT1L, IMMP2L, AP2A2, CHAC1, KCNJ2, UNC13A, PRKCD, IL20, TESC, RNF10, BMP2, RAB37, FOXF2, FASLG, GPX1, STK4, PRKCI, BNIP3, STAC3, IDO2, S100A12, ZNF615, HSD17B3, GREM1, MALT1, CYP24A1, SLC24A2, RNF170, DDIT3, SLC2A8, RPS27, FYRD1, CLDN2, UGCG, ATP10A, C1QL2, CLDN10, MED12, TSC1, FGFR4, GRIK4, YOD1, BUB3, CXCL14, PRKCE, KIR2DS4, CARD8, F2RL1, PCSK9, AGPAT5, TLR2, CENPF, MTREX, SLC12A5, ZNF580, GAS6, SOX4, PIK3R4, VPS4A, SLN, GABRA3, RAPH1, KIAA0319, MIB1, POLR1F, PPY, ANGPT4, SNX21, GNAI3, KCNJ18, CNOT4, PKLR, KPNA1, NCOA6, DMTN, KMT2A, FOXM1, SDHB, MEOX1, FLT3LG, TP53INP1, PDE1A, OTOGL, SYK, SOX8, ECT2, CDC26, CHRNA10, SLC34A1, WAS, BTG2, FABP5, SLC44A5, OR1D2, CEP19, RAB11FIP5, P2RY1, CHI3L1, TRIM24, BUB1B, DDX51, DBI, CTSH, RNF8, MC2R, CUBN, CASP9, SPATA13, SLC24A1, FOXA2, KNG1, POGZ, SNRPD2, CATSPERB, KIF21B, ELOVL5, C3, IFNA10, SIX3, CD81, SLC24A4, CEACAM16, ETS1, CEND1, PSMA2, CDC42BPB, PSMC4, TMED7, MYO5B, ATP6V1C2, BIRC7, DNAH11, ABCB4, PSMD1, SPCS3, SLC5A6, MTMR14, HCRTR1, ACOT7, CUTC, HSPA2, TFB1M, FGD3, LRP6, GABRG1, SLC6A8, RPLP1, PDK2, TCTN1, DPP6, CATSPERG, POU4F2, RGS21, SPTAN1, TIGIT, THBD, USP49, AMOT, HS3ST1, ABCC2, GRIN3A, RAB8A, ADAMTS18, PSMB10, TBX1, CAV1, CATSPER2, PARD6A, FGF9, THOC2, SEC31A, MYOF, KHSRP, OR2F1, MBNL1, ABCC8, DUSP6, ESR1, LCN2, CDH2, SLC11A2, PCDH1, CDKN2D, BAG4, TTF2, MRPL36, ADAM9, ANO4, MMP11, GCAT, DNASE2, EPB41L5, PF4, PSMA6, CYP4F22, MEF2C, SGF29, AAAS, ABAT, CD74, SCMH1, CD34, ERBB4, STS, CHST12, TSN, GOLGA2, DRD2, SPPL3, PROKR2, KCNK7, NFASC, TMEM39B, CERKL, DNAAF1, CRADD, SGSM2, AGL, MICAL2, LIPG, ABCD4, XBP1, STAT5B, GAS7, PDE11A, SYVN1, NTRK2, H3-3A, YES1, MAP3K9, OR1G1, GATA3, RPS27A, CD101, ANAPC2, SIRT2, LEO1, ACP5, APP, ADGRD1, ODF2, DCTN1, PPME1, EFNA2, RPGR, NR4A2, PRKAB2, PAWR, DNAI2, H2AC8, MYADM, GLS2, NOC4L, CYFIP1, GRM1, VPS33A, TIMP1, SLC8A2, RASA3, PTAFR, SPATA22, HEMGN, NKX6-1, G3BP2, RP1, CYP8B1, MAPK3, PRSS8, ABLIM1, KLF13, HINT1, RUBCN, VEGFA, APOE, ASPH, GPRC5A, DDX23, IFIT1B, SEMA4A, DLD, KIF24, SLC6A11, FMOD, DGKB, CYP27A1, AMH, RAB7A, TNNC2, OR10Z1, DLC1, STX7, GLCE, NDN, PIK3CA, DUSP7, SLC44A2, CYP26B1, ATP6V1G2, PLA2G5, CDKN2C, C8G, SHC2, WDR81, SHC1, MLNR, USP5, TYR, GFPT1, AKR1D1, PCNA, PDE6G, GAN, CDS1, IKBKB, ABHD5, EZR, PABPN1, ADRB3, LY86, PHIP, CREM, CDK1, CCT8, SGK2, TCF7, KCTD11, CCL28, VTN, LHX6, RIC3, PGAM1, RHOBTB1, PTGER4, SLC25A17, PRKAA2, ITGB3, M6PR, RAC1, PIGX, PTPN11, PRDX1, LDHA, POLR2L, NT5E, OCLN, LEF1, MIPEP, CHRNA4, PSME3, FBLIM1, NTN1, OSBP, ALX4, SETD2, NAT10, CDH26, MLXIPL, MBOAT2, MAP2K6, CD86, RBMX, ASS1, MAP4K2, NBL1, BDKRB1, ROPN1B, SPAG5, TWIST1, HDAC8, SPON2, HES1, GM2A, FBXW7, DCC, SPHK1, PML, PSMD7, H4C12, KCNIP1, STEAP1, SLC2A1, SEC13, SPRR2D, PTPRN, CUL7, CLIP1, RPL24, ACVR1C, CNKSR2, SOHLH1, GATA4, HMGB3, PRMT6, CHRNA7, RPL37, THBS1, RBM8A, MACROH2A2, WWC1, BCOR, RNASE2, NOS1, PPP2R1A, NEFH, KCNK2, CACNA1F, H1-1, CD36, ATP6V0A2, CCDC78, RBBP7, TTLL5, PIK3C3, SERPING1, HRH2, POLE3, PREX2, FANCF, RIT1, PLCG1, RGCC, CDH23, FCGR1A, ELOVL2, VASP, ABCG4, VDR, MALSU1, PLIN2, RBM14, SAA1, ATRIP, CCL24, EIF2AK4, MYORG, PEMT, APEX1, TSHR, LSR, AKT2, RPS26, PDLIM5, NLRP3, HNRNPC, NMI, CNTN2, B2M, STAT3, CXCL13, KCND2, PIK3R6, PIGL, MCPH1, BCL3, ERBB2, COL5A2, SUSD2, IL15RA, HS3ST3B1, DOCK5, DAGLA, IFT54, PPP2R5B, INO80, SFRP2, NCKAP1, MARF1, ODAD2, CPEB3, NTHL1, MRPL35, ZG16, PENK, MAP2K5, MSH6, INSR, KIF20B, RGP1, TAF2, IFNL2, PGF, HOMEZ, NDUFAF2, DRD3, CKMT1A, FGF18, MRE11, RABL2B, TRIM34, WNT10B, RUFY3, FZD1, RAB12, ZC3HAV1, ACOT11, MTHFS, DNM3, ACLY, RPL38, ATP6V0A4, UNC13D, RPA2, SIN3B, MYC, CBFA2T3, FLACC1, FBXL14, PTGFR, PGPEP1, VAMP4, XPA, SYCP1, PRKAR2B, CELF1, RC3H2, SRMS, PIK3C2G, DYNLRB2, WDR45B, TSKS, HMGB1, CCL4L2, KCNN4, ARPC2, UBA52, NOX4, AXIN1, DLL4, MTNR1B, SOS1, IL18, ISL2, NLRP1, NKX3-1, CRIM1, PSMD12, CFC1B, FOS, H4C15, IFNG, NXT1, MYRF, TADA3, TUSC2, MPZ, GSN, ATP1B2, RMND1, ATM, RORC, MTHFR, WDR19, KRTAP10-6, RPS8, SPX, PEX7, CPS1, GNG8, ITGB3BP, SEC61A2, USP3, TYK2, GPER1, ELFN1, PTCD2, FPGS, PLA2G1B, NEURL1, IL5, WNT5B, FGF10, HAVCR2, NECTIN2, DLG5, ITPR1, INPP5E, GOLPH3, USP7, GNB2, HLA-DRB3, HSPA1A, PDE4D, OPTN, PDE2A, ATP11C, PHF23, ZDHHC13, CD40LG, CTDSP2, SSTR5, GALR2, PTPN5, GRIN1, SEPSECS, HOMER1, B3GNT4, CACTIN, EFEMP1, COL1A2, CRTC2, GYG1, STAT5A, RANBP9, SRGAP2C, EFTUD2, GBP1, KCNA1, BRIP1, FASTKD1, PPP2R5E, ANKRD27, IDI2, STC1, MICOS13, PSMB1, CELSR1, H2AB1, MLX, MYH6, GSC, NOL3, B4GALT7, XPO7, TARBP2, PHLDB2, NUDT16, MAP4K1, CLTCL1, TGM2, GCSAM, SLC12A1, GSTA1, CTNNBIP1, TRIAP1, NLRP12, IRF7, CDC23, NAP1L2, OXT, GHRL, ACVR1, BRCA2, MAPK7, FUZ, COX4I2, TRPV2, IRF3, PCOLCE, SERP1, KITLG, BTBD1, VTI1B, EGLN3, TRPM4, NRG1, NDST1, PIN1, FERMT2, MTOR, KLHL3, KRT33B, TSPAN4, HNF4A, PLPP3, SMURF1, LBP, CXCL9, RAD23B, CNOT6L, TUBGCP6, MSLN, MDM4, FLNA, NMUR1, MPP7, CD55, PROP1, TBC1D10C, PAK1, SCARB2, RNF220, KCNIP2, MGARP, PLA2G7, DEPTOR, GNA11, TNFSF13B, AREG, FAM3C, TLN1, KCNJ1, GPR37L1, SLC26A2, CCT5, RND2, C1QTNF1, NSUN4, NUDT1, CACNG3, HPN, PDHB, GNPTAB, CEL, MFNG, ANXA2, SPIN1, HEY1, CRH, NBN, WNK4, XIAP, SRPK2, PPARGC1A, ADAMTS8, RAB3GAP1, GATA1, SYT6, ADCY9, APCS, FLT1, HTR4, BUD13, OGDHL, TENM1, TBC1D14, NRL, SYNJ2BP, GABARAPL1, SLC39A4, TRIM27, IRAK1, NDUFAB1, PAM16, RAB1A, PIK3CD, MC5R, KCNE3, TERF2, CNTN1, CHD6, TOB1, FGD6, MEX3C, ACVR2A, GRM7, DISC1, CD33, TLR3, KNCN, MESP1, ATF6B, PAX5, WDR44, OSR1, SNRNP40, CCDC88B, PRKG1, ZBED3, PRDM4, FGF19, OXSM, MMP13, LYN, NOTCH1, DHFR, ONECUT2, DSG3, PUS7L, PICK1, NEDD1, PIK3C2A, VCL, NUP214, IFNGR1, GCG, SARNP, COX7A2, RNF113A, GPD1L, ASPM, MOG, CRYAB, ZDHHC1, SPACA9, VAV3, EYA1, TRAFD1, RPL36, EIF1B, SLC9A1, PRKCQ, ITGB2, SSH2, PDE6B, CRYM, TP73, SLC39A3, TRIM38, NDUFB2, SLC6A16, SLC11A1, RRN3, HTT, SMPD3, PAXBP1, RPH3AL, IFNK, HES5, STUB1, ARHGAP35, UBB, TSHZ1, SNX12, ATMIN, GCM1, SLC18A3, H4C13, EGFR, CPEB4, ZBTB16, NEK2, MC1R, GRN, NR1H4, CEPT1, SLC37A1, CLP1, MYO1E, MYB, PTEN, PRKCZ, CDKN2A, PINX1, BTK, CARTPT, FAAH2, NUP58, TOMM34, IL6, ASB15, SHTN1, PRKDC, MIS12, BAIAP3, CBLN2, SPEF1, PSEN2
Column: pone.0200003.s006.txt--Unnamed_109

Paper: PMC6049916 (part 40 of 145)
